Paper: PMC8210586 (part 3 of 5)
Source: Rummagene, which extracts columns of genes from supplementary tables. Genes are given as human symbols even where the study used another organism, and not in the table's order.

Column: JEM_20210582_TableS16.xlsx-SupplementaryTable_16-Unnamed_11
Genes (1026): FLT3, CKS1B, ADA, RFC3, ACKR3, FOSL1, CCDC85C, FKBP7, AURKB, PAQR4, ECM2, CABLES1, VWCE, SIDT1, AK3, DOCK1, PALM, EFCAB11, E2F1, HOXA10, DACT1, TK1, STAT4, MTHFD1L, CXCR4, GINS1, HIRIP3, GLO1, ZNF730, PHF19, FLRT1, RAB23, ITGA6, MFGE8, GSTM1, EXOC7, CLGN, CELSR3, RUVBL2, RGCC, GRAMD2B, PTGR1, TRAF3IP2, KANK2, WDR54, MCM10, AZU1, TPX2, RET, TYMS, SCCPDH, OXCT1, BTG3, MRTO4, BOLA3, SPAG5, CENPA, CCNB1, UBE2C, NEK2, PFAS, GGH, CENPN, PLEKHA5, HSP90AB1, KIT, CLEC11A, SHB, PTTG1, TPPP, PKIG, ARHGAP33, SPON2, TMIGD2, CDKN3, H4C13, IQGAP3, KIFC1, NAA16, MGLL, HBEGF, PROM1, H2BC18, SLC43A1, PHGDH, ARHGEF7, SLC1A3, STK33, ASPM, H3C2, S100B, CYTL1, SEPTIN6, ERVMER34-1, TMEM106C, HMGA2, CFI, SLC35F2, PDE4D, ERN2, DSCC1, POLD2, NEMP2, AFF2, SPATA24, PTPN14, ACER2, ITM2A, GNG11, PIM2, TSPAN7, CTNNAL1, SERF1A, ACOT7, SPC25, LIG1, EBP, PFKP, GATM, CAD, DUT, ICA1, PLTP, SPC24, OGN, POC1A, RPLP0, HOXA3, PXMP2, RASIP1, SLC41A1, ZNF215, FAHD2A, LAPTM4B, SHCBP1, BAG2, SLC38A1, NPM1, CD22, CCNA2, SYN1, FZD6, FAM90A7, GTPBP6, NAE1, C1QTNF3, AHI1, G0S2, AR, AEN, NME4, H2BW2, MCM8, HMGN1, DEPDC1, PARP2, KIF4A, CYP27B1, NRXN2, SMIM3, DCANP1, TNFRSF21, DTL, IMMP2L, APBB2, AIF1L, MORN4, PDIA6, SLC25A15, CEP70, IGF2BP1, SH3BP4, ROBO1, RBKS, SPIB, INPP4B, FABP5, KIF20A, FERMT1, RECQL4, RPL39L, KIF20B, COL24A1, CHCHD6, PDE6B, CEP128, STON1, METTL1, UCK2, GPI, ZFYVE9, HSF2, LCTL, SYT1, NEU4, MLC1, H2AC16, ZGRF1, F3, GTSE1, MKI67, H2BC5, MPO, MINDY4, WHRN, PRDM5, MCM3, BEND5, BNIP1, MTHFD2L, ACACA, RAD51, BUB1B, AREG, GSTM4, PLAG1, GNL1, DHRS3, CLU, PAICS, BAHCC1, MACROH2A2, MAGED1, FSCN1, FBLN1, AP1S3, ZBTB10, NREP, LDLR, MANF, KCNE5, EEF1AKMT1, GRIA1, GRIP1, ASB9, NRIP3, ITPRIPL1, PDE7B, POLR1A, CDT1, TRAF5, HYAL3, BFSP1, WEE1, NDN, RCC1, CD109, COLGALT2, GPM6B, NFATC2, ACRV1, SRRM3, THEM4, TARS1, FAM171B, MEST, GPT2, MYL6B, PRIM2, MCM2, PCLAF, SYNGR1, ALDH4A1, SPINK2, SPTA1, DLC1, CIT, CCDC167, CTSG, MICALL2, SCHIP1, SOX4, GOT1L1, ATP2C1, VPREB1, TNFRSF25, DLGAP5, HMGB3, PPAT, CEP250, PDXP, NR4A3, CALR, SIK1, ODC1, C1QTNF4, ZNF329, CGREF1, SLC7A1, NUCB2, SKA3, HAUS5, MELK, HSP90B1, EPDR1, PTPRF, MND1, MPL, TMEM14A, DCLK2, NPR3, METAP1D, PTPN7, C4orf46, RAD18, CTH, HGF, AUNIP, FANCG, COPG2, HSPB6, ERG, MAGOHB, TUBB6, CLDN12, BEND4, SMOX, GAPVD1, PRXL2A, RBBP7, GINS2, ZSCAN18, ATP9A, CFAP53, STAG3, ZNF695, ALDH18A1, TMT1B, VAT1, BRCA1, SLC39A8, TAMALIN, BDH1, ATIC, ZNF439, PIWIL4, SAMD13, AURKA, ADAMTS2, RCOR2, ZNF793, CXCL8, NDC80, SMCO2, WDR90, KCNQ5, PLAC8, PDE4B, SPDL1, H1-4, PEX11G, SLC27A2, ANKRD28, OCLN, CYP4F2, TUBA1C, RNF103, SLC24A3, PM20D2, LTF, P4HB, TLE1, LDHB, IKZF2, BEND6, ZNF367, DEFA4, VRK1, HJURP, MIPEP, STIL, C1QBP, IPPK, PPIL6, SPATS2, HROB, RAD54B, NYNRIN, DRC8, NOP58, ABLIM1, CHEK2, ORC6, UNG, DIPK1B, CCDC171, LZTS2, ITPK1, ZDHHC9, ZNF124, TRIM6, NEFH, GRK4, CLEC2D, ACOT11, COMP, POLA1, WDR76, PMCH, BUB1, TXNDC5, PPT2, CENPO, KIF15, MTX3, AHCY, RAD54L, H2BC3, CDCA2, CST7, LEF1, CPA3, TMEM121, DONSON, MYEF2, TESMIN, DDAH1, CHAF1A, AMOTL1, THBS4, RPSA, RRM1, EPGN, CDR2, IGF2BP3, DEFA3, ZDHHC11, SLC17A9, DOK4, DDX11, CENPU, CHST10, EPOP, H2AC11, TET1, RASGRP3, IL17D, CHEK1, ZWINT, TSPOAP1, MSH2, PHLPP1, SERPINI2, NINL, NLRC3, DSG2, CHAF1B, EVC2, FRMD5, SOCS2, TMEM263, CD38, SEPTIN11, H4C12, TMEM182, FANK1, AEBP1, ATP8B4, ZWILCH, KCNA5, CTNNA3, CBX2, SCD, CDC45, CKB, RIPK2, SLC27A5, HOMER2, STAR, ABHD17C, MCM7, VSIG10L, IGSF10, HACD3, H2AC14, DNA2, GTF2H4, IQCJ-SCHIP1, ALDH5A1, ENPP2, TSPYL2, CHML, ZBTB43, GUCY1A1, IMPDH2, CD69, SPRED2, FARP1, ZNF711, TP63, NME1, SLC39A14, CEP78, AK4, AHNAK2, AFF3, CENPP, GCSH, PLCXD1, DOC2A, S100P, LMNB2, KNTC1, EXO1, RBL1, SLAIN1, ID1, RPL27A, QTRT1, HMGA1, RIMS3, EPCAM, EBPL, SUV39H1, BSPRY, PRSS57, FAH, TENT5C, PRG2, PHACTR1, SFMBT2, H2AC17, IL22, SLPI, PHYHD1, CYP7B1, H3C11, THEM6, DPY19L2, ANKRD36, C1orf21, RFC4, CPXM1, TOP2A, POMT2, NLE1, GINS3, HOXA9, NCAPG2, EVA1B, SELENOP, TRUB2, BAALC, PASK, SMC4, ALDH7A1, ACTA2, LRP6, ABITRAM, NT5M, ZIM3, MYCN, RHOH, KIF14, GMNN, SGPP2, SGO2, EMID1, SPRY1, RAB38, DNAJC9, SPEF2, H2AC15, FANCA, ELOVL6, CBX5, TTK, LPAR4, SRPK1, GALNT14, ACSM3, CCDC34, DYNC2I2, BCL2, TTC28, FBXO43, TEX2, SKA1, SCMH1, TP53INP2, DNAH14, HTRA3, TCTN2, PANK1, FADS2, FANCE, PRTFDC1, HLF, CRLF2, HSPG2, PPP1R14B, PLK4, TANC1, SUPT3H, GMPS, NT5DC2, DPPA4, EFCAB3, LAMP5, DCTPP1, ANKRD18A, STRBP, CELSR1, TMEM201, MAP3K8, RGS3, CLSPN, APEX1, HACD1, RNASE3, C9orf43, HELLS, IGF2BP2, RBFOX2, TRIM31, CENPK, SPNS3, LIMA1, TOP1MT, BCAT1, VPS13A, UBE2T, MTMR2, TXNRD3, CCN1, PRSS21, TRA2B, SPTBN1, H3C8, PARP15, SH3D19, PRTN3, HASPIN, ZNF662, BEX3, MEX3B, PROSER2, CDCA5, TCEAL9, TROAP, ZNF256, C5, DNMT3B, HYOU1, ANKRD33B, IGFBP7, SLCO4A1, DDIT4, CDC7, CD200, HSPD1, CDC42, NKG7, ESR1, DNAH11, IFT122, DHCR7, CERS1, BARD1, EZH2, MZB1, F2, PCNA, SAPCD1, HOXA4, AUTS2, IARS1, LRP11, GPR183, TICRR, PRKCE, RNF144A, CENPE, ENPP4, ZBTB8A, HDGFL3, PLD4, CEP55, BRIP1, TRIP13, CENPF, ARHGAP11B, ZMYND12, CYYR1, B4GALT2, RNASE2, WDR27, ARHGAP11A, STAP1, UHRF1, SLC29A1, RHEX, AGT, SLC5A6, PLK1, DSN1, LPAR5, NUDT1, HOXC9, NAALADL2, UAP1, ADCY3, CTPS1, ZNF608, MPIG6B, VEGFB, POLR3G, ADARB1, ME3, MNMIP1, USP11, CCDC169, CCNE2, MSH6, PRIM1, MYB, CDCA8, ATG9B, GFI1, KIF24, CCND2, PEG3, NSD2, TMEM25, TCF19, CHD7, NET1, PCBP3, SCML2, FNBP1L, TMPRSS11A, SMYD3, NR4A1, MCM4, NPM3, SLC45A3, ZNF423, MTHFD1, FBLN5, IGFBP2, KCNK5, PER1, NUSAP1, SLC25A23, HMMR, LPO, BEX2, ARHGEF10, GSTM2, CCT2, PRPS2, ATP8B2, BEX1, TIE1, RFPL4A, MRC2, MMS22L, SPRY2, CTSW, LOC389831, PHYKPL, CDK20, CCNB2, PGBD1, DNAJC25, HS3ST3B1, NCKIPSD, ST7, EREG, CCL5, IL40, CKS2, MREG, POGLUT2, TUBB, ZRANB3, CPS1, TAF4B, NCAPD3, CNKSR3, FIGNL1, SLC9B2, POLR1E, PPIL2, TIMELESS, ATP23, LRP5, MBOAT2, CDK1, CCDC102B, CAVIN2, HPGDS, RUNX1, ENO2, RHOBTB3, BCKDHB, RPA3, DHFR, RAD51AP1, FBXO4, CNN3, GPR12, SEC61A2, PARPBP, KHDRBS3, TTC7B, SMC2, SERPINB10, ZNF521, CHTF18, SFXN2, RRM2, CENPM, RUVBL1, SSX2IP, OIP5, ESPL1, EXTL2, GART, RCL1, ERLIN1, MUC1, CFAP119, TUBA1B, H2BC14, ZNF90, TMEM97, CCL23, TIPIN, ANKRD13B, AKR1C1, CENPI, SLC2A1, SH3PXD2B, MCM6, TMSB15B, NUP58, PLS3, CDCA7L, ICA1L, RPS2, TSPYL5, KIF22, PGAP1, RANBP1, ANKRD18B, ATAD3C, MCM5, ANLN, C17orf107, SDE2, SNAI1, SMIM24, FAM161A, TONSL, BIRC5, PALM2AKAP2, SFXN1, P2RY2, MSRB3, WDHD1, CCNE1, PRELID3A, ST3GAL3, ATP6V1C2, FANCD2, RIBC2, MDN1, CLSTN3, SPAG16, RRAS2, NR1I2, CTDSPL, ST8SIA6, PALD1, PAQR3, CDC25A, CPAP, ZNF681, H1-1, LIPI, PRLR, SEMA4C, CLDN10, COCH, CDK6, NANOS1, SLC2A11, H1-5, MAMDC2, HHLA2, UNC13C, TMEM45A, RSPH1, PLK2, WASF1, FHL1, LAMC1, MICAL3, SMIM10, CCDC180, UCHL1, DENND5B, SERPINH1, CARNMT1, STMN1, PLAU, ENOSF1, RAC3, RAB42, PXDN, ANKS6, ODAD4, PLA2G6, TRIP6, MRPL1, PRKCQ, NR4A2, PKP2, DIXDC1, RMI2, ADGRA3, MDC1, RAVER2, CD34, LIN28B, NXT1, MS4A3, NEURL1B, KCNMB3, TFPI, MLLT11, CLDND2, H1-3, CCDC152, PRDM8, CD19, NEK11, LRRC70, UGT3A2, ELANE, H2BC12, CDCA7, SVIP, ESCO2, LMLN, TEDC2, LRRC34, ZEB1, RFESD, MAD2L1, BCL6B, CDK4, PPP1R27, TMEM44, GPSM1, CRYGD, ITM2C, KANK1, GPX7, PARP1, POLQ, PPIL1, HAS1, C9orf40, PAWR, ZNRF3, SRM, RNF43, SLC2A5, FANCI, HSPB1, DHCR24, TUSC1, DACH1, TFRC, C11orf96, CENPH, POLR1F, KIF11, MNS1, AGBL5, TTC8, FLNB, NRG4, PRC1, SLC28A3, MTERF2, NIPSNAP3B, ARHGAP23, TMEM237, GINS4, ZNF154, POGLUT3, NASP, GRB10, CEP41, MEGF10, CENPW, C12orf75, TARP, IQCK, DIAPH3, SEL1L3, SIGLEC12, BIVM, PEBP1, TRIM28, TRO, NUF2, CTPS2, SV2A, ATAD2, HMGN5, KLHL15, MAPK12, BEX4, ZNF462, NAA40, KIF2C, SPARC, ANKRD36B, RFX8, CMSS1, DEPTOR, TIFAB

Column: JEM_20210582_TableS16.xlsx-SupplementaryTable_16-Unnamed_12
Genes (1004): LRRIQ3, FAM107B, ATF3, H2BC9, CCL5, CENPF, H3C2, UHRF1, HPGDS, PRKCE, CKS1B, CCDC85C, CD109, PPP1R27, SLC2A5, RPS6, SYAP1, KLK13, MXRA7, RGS1, SPTA1, TP63, TRIM58, UCK2, METTL1, WDHD1, AEBP1, RFPL4A, LRRC34, TPM3, HMGB3, TNS1, IPPK, TOP1MT, FNBP1L, ANXA3, AMIGO2, AFF3, MYO5B, SLC27A2, SLC25A33, DHRS3, PRXL2A, CLSPN, H2AC7, SLC28A3, SRGN, DHCR7, ATAD2, CDR2, TMEM106C, NEU4, ANP32E, CD83, HACD3, MACROH2A2, MINDY4, PXMP2, SNAI1, FANCE, ATP23, SCMH1, NABP2, IGF2BP2, FADS2, ID1, SPINK8, CCNB1, PRSS57, SAPCD2, TEX2, TUBB4B, BARD1, BOLA3, H2BC14, TFPI, OR5L2, UGT3A2, GPRC5A, NDC80, NDN, ZNF423, ID2, SLC2A1, SESN2, RAB23, RNF43, HHLA2, TRIM31, ERLIN1, SEC24A, HSPB1, EID3, CLGN, CCT2, E2F1, POLA1, NET1, SMIM3, CCDC120, UNG, MCM10, VRK1, FHL1, TCF19, SMCO2, DCANP1, FLNB, CENPW, TRMT5, SLC39A8, COPG2, ORC6, AURKA, MAGEF1, PDE2A, WDR90, CCDC171, MAP3K8, PLEKHA5, RIPK2, ERG, TRIM71, RPS6KL1, CTDSPL, HELLS, MYB, ZNF367, MDC1, GABARAPL1, HAPLN4, TIMELESS, CABLES1, PNN, ARHGAP23, ENO2, CDCA4, MTHFD1, TMEM263, MCM5, MCM4, HYI, TYMS, SHCBP1, SYCE1, TENT5C, KIF20B, TMSB15B, BEX2, NFIL3, AREG, NCKIPSD, NCAPD3, CCNB2, PLK1, TEKT2, TOP2A, BIRC5, SLC36A3, CPXM1, SERF1A, HAUS5, AGT, ZBTB10, RFC3, PALM2AKAP2, SPRY2, HSP90AB1, PIM2, PRELID3A, AP1S3, GNL1, SLC47A1, LRP11, TXNRD3, RBBP7, POMT2, SGO2, KIF22, TMEM14A, BEX3, TACSTD2, KHDRBS3, PRIM1, WDR54, EPCAM, SUB1, IGSF10, GGH, CDK4, CCNH, KANK1, ATAD3C, ALOX15, KIFC1, CDCA5, CENPI, TFRC, PARPBP, CDCA2, TROAP, HAS1, GRIA1, NRIP3, H4C13, BCAT1, TSKS, ACACA, TMPO, SCD, ACOT11, ENPP2, PLAG1, DDX39A, CYCS, CLDND2, MCM6, TREML2, MN1, BRIP1, OR2J3, DCTPP1, ZNF331, PLCXD1, GAS6, ICAM4, ZNF730, ENPP4, PRDM8, ALDH18A1, SIDT1, BAMBI, IL18R1, VEGFA, HMMR, SH3PXD2B, NUP58, WHRN, FBXO4, C1orf21, H2AC11, SIGLEC12, XAGE3, CDC25B, BAHCC1, FKBP7, SMC4, TARP, RFC1, TPX2, SAPCD1, KIT, CENPN, BEND6, H2AZ2, CXCL2, MCM2, GSTM1, NXT1, PLEKHG2, SLC19A2, CD38, ESPL1, PAICS, PDK2, SLC28A1, ZBTB8A, TP53INP2, AK3, KIF20A, ZNF519, SPC24, CHST10, HYAL3, ZSCAN18, POLR1F, PHACTR1, PARP2, BCKDHB, GINS2, CEP128, HMGN5, LDLR, SPAG5, H2AC17, CTNNAL1, H2BC17, PHGDH, CHAF1B, PLK2, CYP27B1, COLGALT2, SLC2A3, SKA1, STK33, FUT4, SPATA24, TUBA1B, COL24A1, HSF2BP, BRME1, HROB, ENOSF1, SPTBN1, ZBTB21, MNMIP1, NAMPT, THBS4, CXCL8, RPL39L, TXNDC5, TUBB6, SPNS3, MMD, TMIGD2, NUCB2, BRMS1L, C11orf96, UNC93A, COPS8, SPIRE2, ZWINT, DENND2B, NAA16, PRLR, KIF14, ZWILCH, KLF9, H2BC15, PDE4D, STMN1, NEK2, H2AC13, PLK4, DHFR, PFKP, HMGN1, H2BW2, KHSRP, DDB2, GLO1, ITPK1, DUT, GTPBP6, TSPYL2, UBE2C, SCHIP1, PLAU, KBTBD8, FOSL1, RET, ELOVL6, GINS3, WEE1, TRIP13, LAPTM4B, ACOT7, IGFBP2, DENND5B, CDC45, EBP, SYNPO2L, B4GALT2, EEF1AKMT1, MMS22L, NUF2, RPL27A, STIL, HACD1, PROSER2, CXCR4, SERPINB2, PPIL1, TESMIN, HIF1A, RIMS3, NPM3, TMEM121, DNAH11, CENPL, IFRD1, IL31RA, CENPA, NR4A2, MS4A3, KCNK5, BNIP1, CENPE, OSER1, LAMC1, C12orf75, ODAD4, C17orf107, EPDR1, ANO2, GSTM4, CBX2, JMJD6, CELA2B, SLC41A1, ARL4A, ZNF662, DEFA3, FRMD5, HES6, CBX5, HSP90B1, VPS13A, MNS1, C4orf46, MKI67, SRM, SLC39A14, PRPS2, ELL3, PER1, DNAH14, MSH6, CRLF2, IGF2BP3, BIVM, NUSAP1, NANOS1, MTFR2, KIF11, RNASEH2A, NEFH, LPL, PCLAF, H1-3, RFC5, CEP250, PRKCQ, SOCS3, ATP2C1, CCNE2, MCM8, ASPN, MAGOHB, DYNLT2B, DONSON, SLCO4A1, TFDP3, RASSF8, MYO19, EML6, PLIN5, PLAC8, ARHGAP33, RUVBL1, WASF1, SMIM24, EFCAB11, H1-4, RFESD, SFXN2, NKX2-6, PDE7B, SLC26A8, RNLS, OCLN, MAFF, NUDT1, C1S, STAR, ANKS6, GPI, GZF1, KIF24, EIF1AX, RAD51, OXCT1, CDT1, UBE2T, CUX2, MBOAT2, AUNIP, CENPH, CHAF1A, BRCC3, ARPC5L, SLC25A23, H2BC18, POLQ, VEGFB, FANCI, ECM2, POGLUT2, CLSTN3, CCND2, LAMB3, TIPIN, CHCHD6, NCAPD2, RAD54B, IMPDH2, FILIP1L, TIFAB, RCC1, MEX3B, SH3D19, SPIB, MLC1, CHEK2, CLDN12, BEND5, EREG, ATP9A, ADAMTS2, DNAJC9, HSF2, SNRNP25, IQGAP3, CDC25A, SLC43A1, ZBTB43, RAD23B, NEMP2, FEN1, AUTS2, DSCC1, KIF2C, CDKN1A, H2AC14, RBFA, DIAPH3, PRC1, TNFAIP3, NR1D2, RIBC2, RNASE2, HOXC13, ROPN1L, SLC7A1, ODC1, DNA2, CKB, PPAT, NFKBIA, FSCN1, NSD2, CDC42, SCML1, SLC29A1, TMEM97, UAP1, MVB12B, CENPO, MTARC2, HIRIP3, ITPRIPL1, PM20D2, ANLN, IGF1R, FOSB, NT5DC2, HMGA1, SLC38A1, MCM3, PTTG1, NEURL1B, RAD51AP1, MYBL2, AHI1, POLR1E, PEBP1, LMNB2, ZBTB24, RFC4, PEX11G, C1QBP, ARHGEF10, BAG2, SLC25A36, PDIA6, PDXP, PTGR1, MAD2L1, CLU, H4C12, S100P, ARHGAP11B, FLRT1, MAP4K1, LPO, STAG3, GFI1, SFMBT2, MPIG6B, RCL1, ZNF215, BUB1B, TRA2B, ANKRD33B, USP42, SASS6, SLC25A15, SLC51B, EXOC7, DEFB1, F3, CENPK, RBL1, PHYKPL, HOXA5, EPGN, ICA1L, COMP, WDR76, PANK1, KDELR3, DNAJC25, KCNQ5, ZC3H12A, PIGA, H2BC3, H2BC12, IL1RAP, ZNF521, RRM2, OGN, ITM2C, TTC28, MDN1, HBEGF, FANCG, ZMYM5, KNTC1, MPO, NR4A1, SLC1A3, TUBG1, GRIP1, TNNT1, RBBP8, AZU1, SNRPF, ADGRA3, CH25H, C9orf43, DLGAP5, IL40, MSRB3, MTHFD1L, LYPD3, RAD54L, CSRNP1, H2AC16, LUZP1, CDKN3, KCNMB3, GPM6B, RNF144A, NOLC1, GINS1, NT5M, TLE1, VANGL1, CASP9, TNFRSF25, ESCO2, BEND4, RPSA, SMYD3, ABITRAM, RUNX1, GGT5, SERPINB10, MTHFD2L, SIK1, ESPNL, DOK7, RCVRN, PRDM5, CELA2A, P4HB, RPA3, MYLK3, CST7, IL6, DHFR2, KLHL15, SLC9B2, RMI2, MYL6B, SPATS2, CYTL1, IGFBP7, HP, SFMBT1, CHTF18, OSM, LDHB, CMSS1, SHISA3, SMIM10, CALR, THBS1, MIER1, SV2A, ASPM, NIPSNAP3B, CHD7, ATP6V1C2, CCNA2, TMEM45A, DACH1, PHLPP1, BPIFB6, PTPN7, NR4A3, KMT5A, ZNF880, PVRIG, POGLUT3, CNKSR3, PIWIL4, RANBP1, HSPD1, CD22, TNFRSF21, ZNF256, ACYP1, DZANK1, LRRCC1, ZNF711, CDC7, CDK2, DPPA4, AMOTL1, SDE2, PRKDC, FIGNL1, SYNGR3, B9D1, PEG3, ANKRD9, APBB2, BEX1, LHFPL3, LRRC59, CENPQ, HMGN2, CDCA7, FABP5, GMEB2, TEDC2, SPC25, ZNF793, H3C8, AFF2, NCAPG2, PKP2, ZNF695, HJURP, ACKR3, TTK, LZTS2, CHML, IDH2, DHCR24, DYNC2I2, MS4A4A, ANKRD36B, B3GNT2, CTSG, HCN2, PMP22, SPRED2, DNMT1, PRPS1L1, FANCA, E2F2, MAGED1, RUVBL2, SPEF2, CHEK1, AEN, VIT, MELK, OIP5, ANP32B, SFXN1, TBC1D22B, TUBB, CIT, CCNE1, PAQR4, ADCY3, MEST, KIF15, LIMA1, RAD18, CCDC167, LIG1, S100B, PXDN, CTSW, CLEC11A, SHB, ZMYND8, SCML2, NR1I2, GNG11, NASP, CCDC34, IGSF3, RHOH, LRRC27, ARHGEF7, RRM1, LOC389831, GGA1, LCTL, RNF103, TONSL, DEFA4, MRTO4, SLC2A11, PAFAH1B2, SSX2IP, CDK16, PARP15, GPR183, DDX11, DDIT4, TUBB2A, THRB, EXO1, PLD4, FLT3, IRS2, SUV39H1, VSIG10L, APOLD1, VSIG10, SPDL1, H2BC5, GTSE1, DSN1, EXTL2, SLPI, PAQR3, CORO2A, HTRA4, MZT2B, GAPVD1, KCNE5, PCNA, GMNN, CDCA7L, RECQL4, TPST1, LRP8, PFAS, OR13C8, TAMALIN, AURKB, TOB1, CEP70, FAM90A7, SH3BP4, ZGRF1, H2AC15, KIF4A, RAVER2, NOP58, LRRC70, DRC8, BBS7, SLC7A11, PIGK, CTPS1, CENPU, POLE2, H2AZ1, CAD, ST7, HASPIN, H1-5, LHFPL1, CELSR3, GPT2, G0S2, SMOX, RFX8, RAB38, FHIP2A, SLC9A1, SBDS, GRAMD2B, GALNT14, SEMA4C, CDK6, EPOP, TRUB2, AHCTF1, IQCK, TUBA1C, PTPN14, EZH2, ITM2A, PPIL2, GALNT18, ZRANB3, AVPI1, ADISSP, GPX7, ANKRD13B, TK1, CTH, MFGE8, PRTN3, ZFP1, FBXO5, DTL, PMCH, ACRV1, ELANE, MND1, ALDH4A1, PDE4B, SMC2, CCL23, IL17D, TNFSF9, HOXA10, OLR1, SAMD13, NPS, RPS2, STARD4, CFAP119, TMEM237, SOCS2, H2BC13, ARHGEF4, CEP78, ZNF669, CPA3, CDK1, CFH, C5orf63, PASK, RETN, SLC35F2, KLK1, H3C11, BTG3, RASIP1, MXD1, CENPP, RGCC, ANKRD18A, CEP41, LAMP5, SPRY1, DEPDC1, CPAP, MIPEP, ANKRD18B, COCH, ITGA6, CENPM, KANK2, H1-2, RNASE3, PRIM2, NKG7, POC1A, SLC44A1, DBF4, RPLP0, TMT1B, CFHR3, SLAIN1, P2RY2, BRCA1, MCM7, CDCA8, RHOBTB3, FAM161A, ZNF90, CEP55, CKS2, MSH2, GRB10, GMPS, SCCPDH, KAZALD1, MAPKAPK2, C9orf40, CD69, BUB1, BAAT, SKA3, PTPRK, USP11, GINS4, DIS3L, SYN1, EPO, FANCD2, NREP

Column: JEM_20210582_TableS16.xlsx-SupplementaryTable_16-Unnamed_13
Genes (997): GPR174, GSTM4, BCKDHB, DHCR7, TCF19, PAWR, COPG2, CCDC169, PBX1, PFKP, H2AC15, STAG3, FNBP1L, PAICS, G0S2, DSCC1, RAB7B, FLT3, TTK, RCL1, RHEX, ZRANB3, CENPN, CRYGD, ZAP70, BEX1, CD19, TTC28, TFPI, CEP41, IRAK2, C10orf95, RAVER2, CPLANE1, BRCA1, SLC16A10, ORC6, H2AC11, KNTC1, SMO, DNAH11, ITGA9, PM20D2, MPO, UNG, SMIM5, PITPNM2, AASS, KIF4A, TMEM182, HACD1, PRIM1, S1PR1, SLC25A23, PPT2, EPGN, MIPEP, LRP4, SLC2A5, MEGF10, CENPK, RAMP1, SLFN13, KANK2, PCNA, MCM5, CD69, CLU, QTRT1, MCM7, SMIM10, PALM2AKAP2, ODC1, AR, PLCXD1, FLNB, ADGRA3, SPIB, CLDND2, C1QTNF3, CACNB2, COBLL1, E2F1, FBLN1, LAPTM4B, LCN2, USP11, BCL6B, ERG, DOK4, ARHGEF10, CELSR1, PRPS2, GP1BB, FANCD2, AKR1C3, VANGL2, OR13D1, LIN28B, PXDN, PTPRCAP, CEACAM8, EMID1, ZKSCAN7, NDN, DIPK1B, CD59, JAKMIP2, RNF103, OIP5, ITM2C, STK33, EREG, CCDC85C, FJX1, IL2RB, CFAP68, AGT, RMI2, FSIP2, PABPC4L, SPATS2, SV2A, ALAS2, SALL2, PRG2, RECQL4, GNG4, HPGDS, TIE1, FADS2, UCHL1, AK3, HOXA3, SHB, SLC27A2, TEX30, HLF, C17orf107, PEG3, HBA2, HMGA1, ENO2, PDLIM1, MELK, ZFYVE9, ZDHHC11, WDHD1, FBLN5, DNAJC6, MCM4, FANCG, POLA1, CD247, GMNN, HBEGF, IMMP2L, IARS1, HMGA2, MACROH2A2, DDAH1, IL40, ENOSF1, PHLPP1, CACNA2D2, ELANE, TMIGD2, OR2L8, NME4, ERVMER34-1, GINS1, CIT, AIF1L, CENPF, LDLRAD2, SFXN2, GPM6B, SPATA24, CCL23, VPREB1, MICAL3, DNAH14, SPRED2, FAM169A, EFCAB3, HMGN5, SLCO4A1, GINS3, C1QTNF4, MZB1, FSCN1, ZNF256, NEURL1B, CD38, LPO, CYYR1, FGFR1, NR1I2, S100P, AUTS2, MNS1, MICALL2, SLC38A1, SMIM24, BIRC5, B4GALT6, TSLIG1, GFI1, SLC28A3, LAMC1, MN1, SPTBN1, CDKN3, LOC389831, KIF20A, FABP5, HSPB1, RSPH1, SOX4, GINS4, ZNF519, ZNF90, HOMER2, THBS4, BSPRY, NCAPG2, RBFOX3, RAD18, PDE4B, H2BW2, MUC1, DPP4, HDGFL3, CD109, HTR1F, ZNF662, PXMP2, CHTF18, CHEK1, H2AC14, MYO5C, C1QBP, PPAT, TMEM263, RUVBL2, ARHGAP23, COLGALT2, ANKS6, TTC8, AMOTL1, CHD7, AREG, CEP70, MCTP2, HOXA7, ITPRIPL1, BRIP1, TSPAN13, RGS1, BCL2, SRM, PLAG1, STAP1, DNMT3B, AZU1, STMN1, ADA, SYNGR1, DSN1, HYAL3, HOXA5, HGF, RPS2, MCM3, FHL2, SMC2, RNF144A, RUNX1, LRP6, RBPMS, POLR1E, SYT1, PHGDH, H3C11, F2, SLC9B2, SLC24A3, ZBTB10, DDIT4, LRP5, ETS1, SCD, SLC4A1, BDH1, ZEB1, SCML2, ATP9A, MKI67, HAUS5, ZNF608, BUB1B, TMEM45A, NET1, SEPTIN5, ZDHHC9, SERF1A, RBL1, STAP2, TRIM6, SDK2, CENPH, P2RY14, KIAA1549, ACOT7, ATG9B, SLC35F2, TCTN2, RASIP1, ANKRD18A, ANXA3, SYN1, TXNRD3, LDHB, FGF13, BACH2, ZSCAN18, MLC1, MPL, TSPAN7, CLDN10, SLC45A3, PHOSPHO2-KLHL23, GPT2, ALDH7A1, SCMH1, PLK4, SAMD12, SPOCK2, CMSS1, PLAU, VPS13A, GPR171, NAE1, NDC80, TMEM121, MFGE8, MCM10, KIF2C, CDK4, RFX8, PRTFDC1, HOXA10, PDE6B, OCIAD2, ZNF521, PRSS57, VAT1, TNFRSF25, ZNF493, THEM4, TMEM97, CLSPN, PRDM8, C2CD4B, BEND4, RAB38, CELSR3, POGLUT3, PTPRD, TRO, EBPL, IGSF10, DEFA4, PASK, SPAG16, ZBTB8A, HOXA9, CCNA2, BEND6, TENT5C, MIS18A, CXCL8, CCNE1, RAD51, FKBP7, TLE1, CEP128, CDT1, BUB1, CRABP1, HJURP, LTBP1, SLC25A15, CCNE2, ZNF439, PROSER2, SUPT3H, ACY3, DNAJC9, ME3, GSTM2, ZNF738, PPIL1, CLDN12, CHST10, UGT3A2, EEIG1, MND1, CA8, ICA1, SEPTIN6, PRC1, ZNF215, RAB27B, MLLT3, NFATC2, CSTPP1, NT5DC2, IQCJ-SCHIP1, SPEF2, NUSAP1, TMEM106C, CHAF1B, RNF43, LPAR5, BEND5, TRUB2, ANKRD36, PALM, DENND5B, MEST, ITGA6, CALN1, SPNS3, GNG11, NUF2, IL17D, SLC1A3, NLRC3, ARHGAP33, PCLAF, PEBP1, RARRES2, PPFIBP1, NANOS1, FAM161A, CDC25A, ATP2A1, TOP2A, PTGR1, PLD6, HELLS, SUCNR1, PGBD1, HOXB4, AEN, SAMD13, SH3D19, OLFM4, PEX11G, TPX2, CDCA7L, VEGFB, HOXA4, FAM171B, ZNF695, TET1, PARP1, RRAS2, H1-3, SPTA1, ADCY3, GRAMD2B, CYP27B1, SEMA4C, RGS3, GPC2, TARP, SERPINB10, ATP8B4, PHYHD1, STAT4, SLC39A8, CCNB2, GGH, DHFR, SEC61A2, MDK, LIG1, TMEM14A, FKBP11, SSX2IP, TPPP, RAB23, PRXL2A, ERLIN1, GALNT14, ZNF730, PMCH, RFC4, CRACD, ODAD2, NKAIN2, WEE1, CST7, HASPIN, SLA2, TMEM237, FAM124B, SULT1C4, CCDC3, DTL, ANKRD18B, KIT, MLLT11, ICA1L, FANK1, DBN1, TIMELESS, PKIG, NRSN2, ELOVL6, ENKUR, DLC1, DLGAP5, AXL, ASPM, TBXA2R, EEF1AKMT1, CENPP, CD22, BAG2, STYK1, HBD, CCDC120, ESPL1, CD3E, VWCE, HSP90AB1, CCDC34, EZH2, SIK1, FERMT1, KCNK5, CFI, DEPDC1, B4GALT2, NSD2, DHCR24, PUS7, CCDC102B, KIF15, STAR, PLEKHA5, METTL1, SLAIN1, HIP1R, RAD54L, SLC27A5, MRTO4, CHCHD6, ASB9, LMNB2, CAVIN2, GSTM1, PLTP, RASGRP3, WDR90, ACACA, ZNF154, ACRV1, WDR31, POLR1F, SGO2, ANKRD13B, ZNF367, MYCN, NAP1L3, CTPS1, BTG3, GSTM3, PRKCQ, NYNRIN, ATAD2, MGLL, CDCA5, ANGPT1, PTPRF, CEP250, UMODL1, CRLF2, CCL5, H2AC16, SERPINH1, DOCK1, CERS1, AADAT, TNFSF4, SPON2, TSPYL2, RAD54B, MCM6, CALR, MTHFD2L, S100B, BCR, ITM2A, SELENOP, CYP4F2, AKR1C1, MREG, ENPP4, TRAF5, SEPTIN11, TMSB15B, BAALC, H4C13, BCAT1, PPIL6, SLC43A1, CEP78, STAMBPL1, RAC3, BAAT, BEX2, TLCD3A, RPL39L, SRSF12, GTSE1, PPP1R27, CENPU, C1orf21, CGREF1, APOLD1, CDCP1, CKS1B, IGFBP7, C4orf46, AUNIP, WDR35, SLC39A14, TRIP6, MSRB3, AFF2, MAP3K8, ACKR3, SMYD3, MDN1, SEL1L3, CCN1, TCEAL9, RPL27A, ZNF850, RCOR2, AGBL5, DNAJC12, MPIG6B, CDCA7, C12orf75, WDR76, TRH, TUBB4A, H3C2, ZNF704, TP63, SHCBP1, GOLGA6L9, AEBP1, ALDH18A1, EXTL2, CTDSPL, PARP15, ST8SIA6, CCR7, FAAH2, CEP55, SH3BP4, MAGED1, RGCC, RHOH, DCTPP1, SPINK2, TRAT1, RHOBTB3, ABLIM1, SERPINE2, CTSW, MNMIP1, CD34, DYNLT2B, NEK2, LEF1, LRRC70, MORN4, ZWINT, BOLA3, FZD6, NAA16, LIMA1, DIXDC1, ATL1, KANK1, PROM1, H1-5, SPRY2, KCNQ5, OBSL1, MCM8, NME7, ZNF334, PARPBP, MARCHF3, PHC1, IGF2BP3, ANKRD33B, PNMA1, DACT1, NEIL2, CKS2, ENPP2, SIDT1, SKA3, DCANP1, IFT140, SPRY1, NT5M, SMCO2, TARBP1, NEK11, PRTN3, MALRD1, C11orf96, SUV39H1, CCDC180, CACNA1C, CENPM, HBG1, EXOC7, ANKRD28, MEX3A, TRIP13, NARS2, IGLL1, MMRN1, PLS3, DPY19L2, PTPN14, SLC17A9, PIM2, SCCPDH, TUBB, PTPN7, OXCT1, CCDC152, MYB, TIPIN, SPC25, MAP7, DDX11, HBB, GLCCI1, LRRC34, EPDR1, EXO1, PDE4D, PHACTR1, MAPK12, RUVBL1, LOXL1, PJVK, EVA1B, TXNDC5, ADGRG1, CDK6, ANGPTL1, SAPCD1, ACY1, LURAP1, OCLN, CLGN, TROAP, NME1, IL18R1, NREP, PGAP1, KHDC1, FHL1, SERPINI2, CDK1, PCBP3, DIAPH3, FOSL1, TSPYL5, LOC728743, COL24A1, H2AC17, CBX2, TAF4B, IGFBP2, MCM2, TRIM71, KIF20B, CPXM1, IQCK, CYTL1, PTTG1, GATM, GALNT12, CAD, MTX3, TYMS, CNN3, GRK4, DNA2, ZNF462, TRA2B, FIGNL1, KLHL15, CENPI, KIFC1, CLEC11A, CABLES1, DPPA4, PRELID2, SH2D1A, SOCS2, CPA3, ESCO2, CHRDL1, DYNC2I2, TUBB6, ZNF793, JCAD, AK4, CD177, MEIS1, WASF1, KIF11, ZNF10, TRPC1, KCNJ12, MYL6B, CTH, ALDH5A1, HSPD1, CTSG, CCND2, SVIP, TNFRSF21, DNAAF11, PPIL2, GINS2, HAS1, CDCA8, KHDRBS3, SOHLH2, ATP2C1, MAD2L1, GPSM1, ALG9, MRPL1, SMOX, POMT2, SLC2A1, GUCY1A1, GPX7, RASSF8, UBE2T, IQGAP3, ZNF711, NUCB2, PER1, NR4A3, RADIL, NPM3, TUSC1, UCK2, HMMR, POLR3G, PLEKHA4, TFRC, GPR12, TMEM44, MAMDC2, TAMALIN, TTN, NRIP3, SCHIP1, CCT2, CLSTN3, EPOP, VANGL1, CTNNAL1, GCSH, BFSP1, AFF3, FANCA, F2R, DACH1, ASS1, MTHFD1L, ZNF875, CCNB1, HOPX, ESR1, MAPK11, MYC, PLCB4, PCOLCE2, LZTS2, HSPG2, MSH2, TOP1MT, SPACA9, LRRIQ3, LMLN, KCNE5, PLXNB1, CFH, ECM2, CENPE, TANC1, CPAP, CERCAM, TMEM25, STRBP, MYEF2, CLC, GOLGA8A, DNMT3A, IKZF2, RNFT2, MRC2, NPR3, BEX3, INPP4B, FLRT1, IFT172, PANK1, TESMIN, PKP2, PRELID3A, MEX3B, NRXN2, DEPTOR, HACD3, NMNAT3, TTC7B, LTF, CTPS2, B9D1, PFAS, ANKRD36B, POGLUT2, PKN3, TONSL, ZNF681, WDR54, BIVM, KIF14, DLK1, SMIM3, CDC45, ODAD4, BAHCC1, EPCAM, SLC7A11, NKG7, CD200, CCDC171, C9orf43, METAP1D, NAALADL2, TIFAB, SPC24, CNKSR3, MS4A3, ADGRG5, MACIR, PAQR3, PLA2G6, WHRN, ATP8B2, GRB10, IMPDH2, DSG2, MTMR2, UHRF1, HMGB3, DEFA3, GNL1, PDE7B, FBXO4, ROBO1, STIL, MTHFD1, ARL9
